Paper: PMC9219388
Gene lists read by software from the paper's tables and supplementary files (Rummagene). Names were converted to human gene symbols, whatever the organism studied; row order is not kept.

Column: 10989_2022_10431_MOESM8_ESM.docx-0-Unnamed_0
Caption: Supplementary file8 (DOCX 14 kb)
Genes (6): TLR7, TLR4, TLR3, TLR2, TLR8, TLR9
